Paper: PMC4407871
Gene lists read by software from the paper's tables and supplementary files (Rummagene). Names were converted to human gene symbols, whatever the organism studied; row order is not kept.

Column: 12864_2015_1405_MOESM9_ESM.docx-0-Transcription_factors_and_co-regulators_regulated_between_the_brown_adipose_phase_and_the_transition_phase
Genes (6): DMRT2 COPRS MAFB NR1H3 TXN DDX41

Column: 12864_2015_1405_MOESM9_ESM.docx-0-Transcription_factors_and_co-regulators_regulated_between_the_brown_adipose_phase_and_the_transition_phase_1
Genes (7): PIM1 MLF1 MYC CLOCK BHLHE40 NCOA1 ZNF24

Column: 12864_2015_1405_MOESM9_ESM.docx-0-Transcription_factors_and_co-regulators_regulated_between_the_transition_phase_and_the_white_adipose_phase
Genes (42): ZNF23 ZNF184 ARHGAP22 TAF15 TLE1 SATB2 SIN3A RTF1 TAF1B ZNF3 NFATC2 DBP NDP RELA ZNF438 RB1 ZNF598 SMAD1 RBPMS TTF1 PATZ1 RRN3 MACROH2A1 HIF3A TEX10 MYC MTA3 CIDEC CHD6 PRRX1 UTP4 KDM2A RALGPS2 GPBP1 EPC2 SETD3 RNF25 DIDO1 SOX4 KLF4 TCF21 ZNF268

Column: 12864_2015_1405_MOESM9_ESM.docx-0-Transcription_factors_and_co-regulators_regulated_between_the_transition_phase_and_the_white_adipose_phase_1
Genes (20): CIDEA ZNF513 YBX1 ELOC MED21 ANHX ZNF526 DDX5 HDAC3 GTF2H5 MLF1 RUVBL1 CHCHD3 HSPA8 TBX10 EBF2 LRPPRC BCL6 ZNF276 ZNF414

Column: 12864_2015_1405_MOESM5_ESM.xlsx-Sheet_1-Additional_file_5_Table_S4
Genes (98): GPX3 FITM2 GHR PCDH1 ASZ1 ACOX2 TECR DMRT2 AIRE RGS3 PPP2R1B GCDH KCTD6 DHRS4 FOXO6 GUCY2C THBS2 CPT1B AIMP1 SLIT3 ACAA1 TOMM20 SUOX RHOT1 NCOA1 CPXM1 EMP2 TRAF4 UBXN8 VEGFC AMACR MMP16 IDH3A MAFB MLF1 RHBG MYC ABCD2 GPAT4 BMAL2 INHBB GPAM LRP1 FLRT3 PRKAG2 GLB1L ZNF24 AIF1 LDHA DHRS3 SCPEP1 BLCAP IFT52 NR1H3 CDO1 CMC1 MACF1 TNNC1 VLDLR CALR3 DDX41 SYN2 ACADL LAMB2 UEVLD COPRS RGCC NET1 PPP5C PIM1 BZW2 PI16 CD47 XAF1 COMP KCNG2 IL23A C1RL ITPR2 CALB1 DUS1L CNPY2 TFF2 CECR2 SIK2 NUDT4 HACD2 OLFM1 CLCN6 GSDMB GPAT3 NGLY1 IGFN1 IFI44 GBP6 MLF2 QKI IFI27

Column: 12864_2015_1405_MOESM5_ESM.xlsx-Sheet_1-Unnamed_1
Genes (168): CHRDL1 STRIP1 CPXM1 XAF1 COL5A2 GLB1L RHOT1 GCDH CKB BCHE KCNG2 IFI44 SCPEP1 SMARCD3 NAGA UEVLD CDO1 DHRS4 KCTD6 MLF1 MYC MMP16 GLB1 UBXN8 DUSP1 TMEM182 BZW2 SPARCL1 TOMM20 NNT PSAP MAT2A COPRS PIM1 TMEM120A SLC68A1 S100A11 CORO2B IL23A GPX3 SUOX CNTNAP5 TBC1D20 CPT1B PPP5C GOT2 SLC25A4 QKI ALDH3B1 NUDT4 CD47 CIART CFP SHISA3 MACIR OLFM1 SEMA3C COQ10A CCDC158 ASZ1 THBS2 ATP5MC1 CECR2 LAMB2 TFF2 TNNC1 NTN1 CS INHBB CALR3 IFT52 DHRS3 ATP1B1 GUCY2C SLIT3 ABCD2 LDHA IFI27L2 TECR LRRTM3 RHBG DHRS11 PFKFB3 PRKAG2 GADD45A RGCC BHLHE40 VEGFC AIMP1 TRAF4 C1RL BMAL2 RNF19A AIRE SSC5D ZNF24 FITM2 HLA-DQA1 VLDLR PFKL SWAP70 CYTH1 GSDMB GPAM SEMA7A PRELID2 GBP6 IDH3A NDUFA6 RABEPK SLC25A12 GPAT4 RGS3 SYNPO2 PMEPA1 GPT PPP2R1B IDH1 DIO1 ACSS1 NR1H3 MLF2 SMARCC2 NGLY1 CLCN6 APP IDH2 KBTBD12 AIF1 BLCAP SEC14L3 MSR1 COMP SPATC1 CNPY2 AMACR ATP12A ACADL HACD2 ACOX2 CYP46A1 SLC22A4 MACF1 GHR ADAMTS16 SYN2 NCOA1 IMPDH2 ATP1A1 PI16 UQCC5 DDX41 EMP2 CALB1 ADRA1A TXN DMRT2 PLEKHG6 MAFB ITPR2 LRP1 FLRT3 PCDH1 AKR1C1 MST1 S100A4 SIK2 IGFN1

Column: 12864_2015_1405_MOESM6_ESM.xlsx-Sheet_1-Additional_file_6_Table_S5
Genes (377): KDM1A LDHB ZNF23 ADCK5 DTX3 NOS3 DOCK6 CPT1A FBXW8 ANK1 COG3 DAAM1 OXA1L RHBG PATZ1 C4BPA GPAT3 NOS2 SMAD1 RCN3 WASF3 PRPF3 MKLN1 NTRK2 PACS2 PRELID3B UCP2 MTDH SDC2 FIBP RANGRF EFNA2 LRP1 UQCRC2 CALR LAMB1 EBF2 GCDH SUPT20H CEP70 BFAR TCF21 GNE ETFA ITIH4 DQX1 MTCH2 AUTS2 PROS1 AEN DGAT2 HLA-B STAP2 HPS5 DKKL1 DSN1 TSC2 SOX4 ELOC DNM1L NUB1 DHRS3 GANC SLIRP CCL26 CSRP2 TESC CLPP HSDL2 PPME1 TRPA1 JAK1 CD52 COX5B HOGA1 BCL7C FGL1 LAMP1 GLRX2 DSC3 FBXO2 PANK1 PPP2R5C BRI3 PHRF1 SLK RBPMS MARK1 CNPY3 FHL1 LCP1 LIN37 TAOK2 KRABD3 NRBP1 IMP4 COQ9 CIDEA GUCY2D PTPRE GSTP1 MCM7 EHD2 STX12 ISOC1 SAT2 MYOM1 ERBB2 BCL6 TLE1 MYC DDX24 MLF1 AIFM1 ISOC2 BEND5 DGAT1 CABLES1 RSPH14 TTC12 LAMB3 ARL4A PLOD2 CIB2 SERPINF1 BICC1 SFRP2 ZNF3 RNF25 SLC18A2 DDX5 AIF1 ZFTRAF1 ECI1 ACSF2 ABCA6 WDFY1 HDAC5 SPAG5 AQP11 HADHA EIF3F ATP5PO RALY MKNK2 GATM FANCM UQCRQ NCKAP1L LIMK1 HGFAC DNPH1 ADRB2 UBXN4 NSUN4 RHOF PPIF DSEL GRB10 DBP ULK4 GHITM TAF15 TXNL1 ACAD9 BTBD9 ESR1 ATP5PF N4BP3 NENF RXRG IFIH1 C6orf58 UQCRB SMOC1 MCAT AQP7 WEE1 NMD3 AP1AR PSMD2 TENM2 TOB1 HOOK2 GPBP1 SKA3 NUDT6 TCTN2 EXOC2 NET1 THBS2 NDP FKBP8 NELFE FBXO25 CIDEC GPAM ATG9A ADNP NRIP1 RPL14 SEPTIN3 VILL MCAM MRC1 RAB2A EIF3D CEP76 ORC6 HIF3A ABHD8 TEX10 COQ6 RGS3 BIRC3 RGMB CERS2 NR1H3 ESYT1 UQCRC1 TTF1 HEBP2 STX18 AHCTF1 MST1R ECH1 MFAP4 C1R CILP GSTK1 GDF1 DLL1 PGK1 HDAC3 NTRK3 RBM33 EPC2 SPEF2 CPNE9 ISLR COQ4 RTF1 NAF1 DIDO1 TECR HMGCL GFM1 CRHR2 NAA50 ITM2B LDHA AXL PALMD GATD3 IDH3G SETD3 ACOT9 NR2F6 MED21 HAP1 SIN3A CECR2 VDAC2 DHRSX FXYD1 HAGH RRN3 PROM1 GMCL1 HNRNPU IDH3A STK16 BTAF1 NOMO1 HIBADH EVL LRRN2 ACSF3 PGM3 PPARD UCK2 BOLA3 EEF1D FGL2 ACHE RHOJ DLD BMP4 CD99 DERL3 BDH1 SDK1 ZNG1B SATB2 SIX1 KLF4 TAGAP PAGR1 TADA2A RB1 NRP2 SCOC ABCB7 ACADS SPART HAS1 DDAH2 C1QC HTRA3 MTUS2 FAIM CLDN2 ACAT1 TUFM ASPN VEGFB ADO HSPA9 PRRX1 TTC36 PTGES CHD6 DCAF5 COX5A PRG4 KIFAP3 DGKA NAA38 ADRB3 CANT1 CRYL1 PA2G4 LY9 MAP3K20 SRGAP2 UBXN6 VSIG2 AIRE SCRIB SPCS2 UEVLD DCN TOMM22 GTPBP4 CLK3 POLR2A UBAC1 PEG3 GGH IQCB1 GNAS COPB1 IMMT NKTR OGA COX8A DCTN1 UCP1 PPP5C NT5C3B ECT2L TAF1B ABCC4 NIT1 PTPRS IDH3B HADHB IDI1 OTOR ABCG2 KIFBP C1RL ALG14 GALK1 SELENOT NEK9 GSDMA

Column: 12864_2015_1405_MOESM6_ESM.xlsx-Sheet_1-Unnamed_1
Genes (712): SOX4 SPINK2 CTHRC1 DOCK6 GDI1 ETFA PTPRCAP SLC16A1 SOD2 GLRX2 CLTB IFIH1 MMACHC SORL1 CERS1 CCT3 RHOF KIAA2013 RPL23A AOX1 SPAG5 SDHB POLR2A SLX1B S100A13 NRIP1 ATP5PO SPEF2 C1RL NELFE HLA-B SLC67A1 RTF1 SLC25A19 MST1R ARL4A MAPK3 LRRC39 F11 MARK1 PGK1 BABAM1 ADAM28 RFLNB GABARAP NRP2 RB1 RAB2A RNF25 IK OXA1L NDUFS1 MTA3 CABLES1 LAPTM4B ELOC VSIG2 C1QTNF7 DCTN1 PRKAR2B UQCRC1 AP1AR ETFDH GRB10 FAM149A ADRA2A LY9 NFKBID NUB1 PLA2G6 NUDT6 TESC GORASP2 IGLL1 UBXN4 CD200 ISOC2 GFM1 LAMP1 NKTR PA2G4 ARPC1B ESR1 EBF2 CIB2 GALK1 TXNL1 ACAT1 ANHX ZNF672 TMPRSS13 HAS1 UCP2 MPST ALB NDUFA6 SEC61A2 CERS2 COQ4 COPB1 LRP1 MKNK2 PSMB4 CSRP2 NEK9 YBX1 TENM2 MAN2B1 HIF3A COQ6 LSM14A KLF4 FBXO2 CENATAC PAGR1 SEMA3F ETNPPL TPO SELENOT ODC1 DSN1 TMEM38B GADD45A PKHD1L1 NDP VILL PPP2R5C UBAC1 DRP2 NKIRAS1 SDK1 GPRASP3 GTPBP4 KIFBP ISLR DNM1L NUP205 TRMT112 STEAP4 NTN1 GATD3 EIF3F TAGAP HMGCS2 NRBP1 MTCL1 ABCA6 ECHS1 PPP5C CAVIN3 COMMD4 ZNF268 COXFA4 EIF3D NDUFA8 CLDND2 CHCHD3 NDUFV1 YAE1 ACADSB MRPL32 ATP1A1 AQP11 MLF1 CYC1 GNAS STAP2 CIDEC SMAD1 HIBADH TECR RXRG BCL6 ACADS MCOLN1 NDUFS7 USP33 BEND5 SH3GL1 ZNF3 GSTP1 USP11 TCF21 C19orf44 COQ9 STX12 UQCRQ YARS2 CILP ALOX12 LGALS1 FIBP GMCL1 CLDN4 RASSF4 TMED9 PACSIN2 FCGRT KDM1A PLOD2 MAMDC2 HSDL2 MBIP ALG14 GPS1 PPME1 ABCC4 ADRB3 SH3BGRL2 SCRIB CACNG3 OLFML3 DAAM1 PTPN21 ATP5F1B RPL28 IDH2 DERL3 HSPA8 CPNE9 CAPNS1 CECR2 GLS ACAA2 BMP4 CCL26 ODF2 TMEM14C CPT1A MED21 RPS12 TSC2 RNASE6 ANKRD31 EPHX2 COX6A1 ORC6 PRKCG MTUS2 CHRNE HECTD1 CDC20B AIF1 RPL18 DLC1 SEMA3C ADRB2 NDUFS5 CLK3 BCL7C MDH1 HSPA9 C1QC NDUFA10 ABHD8 NNT IDH3B TOMM22 HADHA ARL6IP4 IQCB1 SATB2 EMC1 FBXO25 CFAP100 ZNG1B CACNA1D SPCS2 ZNF598 DGKA CROT ZNF276 MFAP4 ABCG2 WEE1 GOT2 ZFTRAF1 FBXW8 PLXNA1 HMGCL FABP3 IMP4 IMMT TMEM160 RPL14 COLEC12 NDUFS2 FKBP8 SSC5D OIP5 HARS1 ZNF438 SEC16A RELA LRPPRC GCDH GSDMA ACSF3 CAMK2N1 OTOR PALMD ARHGEF1 PRPF3 PSMA1 NENF RABGGTA CRAT TAF15 GANC SERINC3 PHKA1 AUTS2 SKA3 DENND2A TEX22 ANKRD10 CNTRL ATP5PF RHBG RCN3 PRELID3B GPBP1 NDUFB6 RMND5B CLUH DDX24 GSTK1 METTL25 IMPDH1 PGM3 SFRP2 ARHGAP10 STX18 RBPMS OCIAD1 RBM33 NAA50 GSS DSEL ACO2 CRYL1 ZDHHC13 CLPTM1 MYOM1 GK RGS3 RMDN1 TSEN54 EPC2 SUSD6 BRD10 DNPH1 STK16 DHRSX PRRX1 NDUFB11 ADAMTS16 SYNPO2 TTC12 DCN DGAT2 C2CD2L AIRE NOMO1 CMTM8 NTRK3 CAT GPD1 FHL1 TINAGL1 WDFY1 AK2 PPIF RARRES2 CCT2 RALGPS2 NDUFA3 AK3 SDHC ALDH7A1 MACROH2A1 FBXL13 RARS1 NDUFA11 FXYD1 CCDC167 EIF4G2 MTRF1L UBXN6 RBP4 DDX5 HADHB SLC16A5 ECI1 SPTLC2 DGAT1 BTBD9 NABP1 ANK1 GPAM PHRF1 ZNF23 GNE HDAC3 CEP70 FOXRED2 NUP133 EVL LIMK1 COX8A NAA38 RTN4IP1 ZNF513 ACOT9 SMOC1 NAF1 ADRA1A ENDOG DIDO1 LILRB3 MRPL44 SUCLG1 MRPL3 ATP5F1D NDUFC2 ACADVL LHCGR SCARA3 ANGPTL2 RPL8 LAMB1 LRRC36 CHPF SNCG DCAF5 PHYKPL CLPP C4A COX5A ITIH4 CLEC1A NDUFS8 ISOC1 THBS2 HNRNPA1 RESF1 ECH1 NDUFB2 GTF2H5 NR2F6 LDHB TLE1 SIN3A SQOR METTL27 EHD2 TMA16 ATP6V1B2 ANKHD1 TEX10 SPATA20 HEBP2 HSD17B8 GHITM C1R PROM1 SNRPB NDUFB3 ANKRD9 FGL1 CANT1 HOGA1 NTRK2 RGMB ASPN BRICD5 IDH3A GUCY2D NDUFB7 NOS2 BDH1 NDUFS3 SUCLA2 TK2 GLYCTK DNM1 SLC18A2 JAK1 NIT1 ERBB2 LAMB3 PTGES ATG9A EMC3 SPART HDAC5 SRGAP2 RUVBL1 MRPL51 COL5A2 RSPH14 KDM2A HSP90AB1 TBC1D20 MCAM ACAD11 PPARD PROS1 RRN3 MLYCD LPCAT3 SDHA ECT2L ADAM33 RALY PRADC1 BICC1 UTP4 DKKL1 GALNT11 AXL BIRC3 HGFAC TCTN2 PANK1 S100A10 FGL2 MRPL2 FUNDC2 ULK4 CEACAM1 KRT28 CACNA1I NOS3 RANGRF HOOK2 NT5C3B CYP39A1 MCAT FKBP10 GATM NR1H3 MTSS2 ABHD11 SOD3 SLIRP OGN GAS2L1 SLC7A9 LIN37 TRIM6-TRIM34 ATL2 DQX1 UBE2D1 LRRC8C CDK5RAP3 CCT7 SEPTIN3 OGA ZNF607 GGH PWWP3B TMEM132C ITGA7 TTF1 TAF1B NDUFA7 SAT2 SERPINF1 MRPS5 TRIM63 BRI3 NDUFV3 FANCM CARHSP1 EEF1D PLSCR4 AHCTF1 CEP76 RPL3 NFATC2 ADNP HPS5 CEACAM16 HSP90AA1 PCOLCE2 SLK DHRS3 DLD TLCD3B CHD6 CYP4V2 PTPRS SLC40A1 SLC25A20 CNPY3 RPL26L1 SCOC LDHA UEVLD TUFM KRABD3 PFKL SLC25A3 PATZ1 PPP2R5A HNRNPU HCAR2 IDH3G ITM2B ADCK5 WFIKKN1 M6PR PRSS53 ZNF184 PEG3 GSN DSC3 MR1 TRPA1 APPL2 PHYHD1 HMGCS1 PTPRE HAGH C4BPA EXOC2 RANBP3 RSBN1L VEGFB CDH13 UQCRC2 SORBS1 DTX3 CFD TBX10 CAST SLC25A1 UQCRB DIO1 HNRNPUL2 MTCH2 TOB1 DLAT TAOK2 CD52 FAP COX5B HTRA3 MRPS11 LRRC61 ABCB7 ZNF414 MTDH SDC2 DDAH2 CALR CIDEA VDAC2 UCK2 DUSP26 BOLA3 AEN MKLN1 IQGAP2 MCM7 ATP5IF1 KRT14 TTC36 UCP1 CD99 ATP5MC1 DLL1 CPED1 BFAR RHOJ LRRN2 ANP32E CS SETD3 ESYT1 CCT8 NMD3 MME PSMB5 HNRNPA2B1 IDI1 MRPL50 CCDC71L NSUN4 POR AQP7 PDLIM7 AIFM1 COG3 ARHGAP22 FCER1G APRT SLC25A39 SLC27A1 MYC DBP EFNA2 ACSF2 NDUFAF7 ACAD9 ZCCHC2 PSMD2 ALDH16A1 CRHR2 ALAS1 FAIM

Column: 12864_2015_1405_MOESM1_ESM.docx-0-Gene
Genes (31): SLC29A1 FASN DIO2 PPARGC1A RB1 PPARGC1B MYC ESR1 NRIP1 BCL6 NR1H3 DGAT2 TMEM26 ESRRA TBX1 ZIC1 PRDM16 RELA LHX8 LEP DGAT1 HOXC9 CYC1 KLF4 HOXC8 NRF1 CS MPZL2 HADHA TNFRSF9 ACTB

Column: 12864_2015_1405_MOESM10_ESM.xlsx-Sheet_1-Additional_file_10_Table_S7
Genes (6): RELA BCL6 KLF4 NR1H3 MYC ESR1

Column: 12864_2015_1405_MOESM10_ESM.xlsx-Sheet_1-Unnamed_7
Genes (6): RCN3 AP1AR CLDN4 FOXRED2 HSDL2 MAN2B1
